Paper: PMC10834421
Source: Rummagene, which extracts columns of genes from supplementary tables. Genes are given as human symbols even where the study used another organism, and not in the table's order.

Column: 12276_2023_Article_1151.nxml-Table_1-Molecule
Genes (18): SOX9 NFATC1 PRC1 IRX5 LHX2 NFIC HES1 SIRT7 GATA6 RUNX1 FOXI3 FOXC1 OVOL2 FOXP1 LGR4 LEF1 LGR5 DNMT1
